Source: Rummagene, which extracts columns of genes from supplementary tables. Genes are given as human symbols even where the study used another organism, and not in the table's order.

Genes (1764): TWIST2, HGF, INCENP, C16orf54, CLEC14A, SPNS3, ATP8B2, ZFYVE1, TFAP2C, TXK, ZGRF1, GTF2IRD1, NAGK, KCNH6, FBN1, GIGYF1, CCDC102B, MXRA7, HMGCLL1, SLC39A1, BLOC1S2, CNKSR3, ARMCX1, PSIP1, EIF4G1, CMTM2, FSCN1, IL10RA, SCEL, DOCK3, SPC25, IFFO1, VCAM1, ADGRG3, PUS7, ECSCR, TMEM254, CSRP2, LILRA2, PCYOX1, TM4SF18, TEDC2, PLEKHA2, KIF1A, CD1C, ZNF318, OSBP2, C1QTNF6, DRICH1, PLXND1, MAPK8IP2, NCAPG2, IRF7, PEX10, QRSL1, LTV1, HTR2B, MMP1, CXCR4, PPFIA2, ACTR3B, PRRG2, RNF11, NXPE3, RND1, JAM3, GPX8, AGO2, LIPE, DMTN, TTPA, ANO9, OR2A4, EDARADD, WDR72, KHSRP, FST, NLGN4X, COL6A5, OCLN, CPEB1, SNORC, CDH16, ACSS3, PTPRE, BAZ1B, CYP4A11, HECW2, CLEC4A, EFCAB13, KCNJ15, C8orf82, C1GALT1C1L, PEX26, IGSF11, TMEM41A, GASK1B, SLC25A10, RHOJ, CEP131, RNF150, SERPINB2, RFC3, GUK1, SLC16A4, REEP4, SAC3D1, COX6B2, C5orf63, KIAA1958, B3GALT1, CD300A, NUDT19, EGR2, CDH19, PIGH, ANXA13, PTGDR2, TSPO2, TNFSF8, TNFRSF11B, SLA, CRIP2, TNXB, RAB8B, OPN1SW, CLIP4, SLC39A12, SLC6A16, CLEC4E, PLAU, PHACTR1, SIGLEC7, HNRNPUL1, PDE2A, AQP11, CCDC184, SAMD9, SSBP2, IGSF6, ZNF514, DCUN1D3, EFEMP1, OSR2, NUDT11, PPP1R18, TCF4, FPR2, CSF2RA, KIR2DS5, DTX3, CENPA, ERLIN2, ERN2, CRYGS, PTPRM, CCL8, PYGM, STX11, CBLL1, ARHGAP9, IL1R2, AK4, DRP2, KMT2B, DNAH12, IFI16, KRT6A, PLXNC1, CTRC, CRK, ZKSCAN3, XPO5, RASSF5, AKIRIN2, PRICKLE2, MPST, TNFSF13B, TYROBP, SPACA3, SPRR3, FSD1L, TGFBR1, SLC2A3, GNB1L, ISG15, IQCM, IL1RN, REN, PRELID3A, METTL25, EIF3B, IGFBP7, ARMH4, MYOM3, ALG3, C8orf34, ST6GALNAC6, TNC, CSF2RB, MR1, STK17A, CTHRC1, ISG20, ABCC6, ZNF71, SCRG1, POU3F2, EMC9, AXIN2, SLFN12, LAMA4, NR4A3, STUM, KCP, NT5E, CAND2, TSKS, ZFYVE19, G0S2, DNAI7, CCN1, CREM, PDGFRL, KCNMB1, CXCL6, IL1A, FERMT3, NIBAN1, YPEL1, MYO1G, IL24, SNTN, ZDHHC23, PSKH2, EPHB2, TLR4, MRAS, PRDM13, ZNF697, HGD, PFKFB1, IL16, AMOTL1, SOX9, NOX3, SLC16A7, GPR65, MAB21L2, REST, SAV1, COL19A1, TTLL4, CAMSAP3, RAC2, TDRD5, MEN1, IFIT1, DCAF13, TTC22, RARRES2, CCDC9B, TBXAS1, CASK, STYK1, LGALS1, GPATCH8, ASCL3, C3AR1, ARR3, MIF, PXDN, GPR183, CPNE1, D2HGDH, VSTM4, PRND, MXD1, IL1R1, TDO2, PCDH17, SERPINA3, SIRT4, SPAG11A, NUP210, GPRC5B, TRO, UBASH3B, DHRS11, UFSP1, ITGA11, PPME1, LRFN4, ZNF382, CHD7, GIMAP1, TPST1, TMC1, CPNE7, LAIR1, SLC13A3, TNF, MS4A7, ADAMTS17, MILR1, DENND3, EWSR1, CD300LB, LYST, ADCK2, HTR2A, GARNL3, GUCY1B1, SLC17A3, IGDCC4, CKAP2, CCPG1, NDUFAF1, MMP13, CMTM8, INHBE, CELSR2, NEK7, CHN1, FITM2, ACO2, ABLIM3, ANKRD36B, POU5F1B, ITGA6, GLI3, CLEC7A, ATP8B4, LYN, FOXC2, ANGPT4, PCDHB16, SUSD5, CRB1, MAMDC2, GIMAP6, TMEM88, ENPP2, DAPK1, EML1, GADD45B, TEKT5, ERMN, TMEM243, FBP1, ANTXR2, TRPC6, NOP14, ZNF613, SLC38A1, TMEM252, CRISPLD1, TKFC, ADPRM, CCL11, TRPS1, STATH, GCC1, E2F1, EFEMP2, SMARCA1, IFNA4, S100A9, PITPNA, BST1, SACK1F, GLUL, NSUN5, SCAF1, SPRR1A, ATRNL1, ZNF25, ALDH1A1, NLRC4, SRGN, FSTL1, OVOL1, JAML, GIMAP8, ADAMTS14, LILRA3, GCH1, APLP1, CATSPER1, TRIM69, BZW2, VNN1, ADAMTS9, AGAP9, CHFR, ITGA4, GGH, PILRA, RCAN2, MYO1D, LY96, OAZ3, ARFGAP3, MAP3K6, CHAT, BCAT1, COPZ2, COL4A6, ZBTB6, GPD1L, KIF18B, TSPYL5, CDKN2A, CYSLTR1, VSIR, NEXN, UBXN7, SERPINE1, RECQL5, PTPRF, FANCA, WNT2, HCST, ST8SIA4, PIGW, GVQW3, GNA15, ZNF385D, LIN7A, MXD3, SAMHD1, GUCA1A, MYSM1, POFUT1, BTK, OTUD4, RGS1, SH3BP5, C9, ISLR2, DGKI, RUVBL1, IP6K2, RGS16, STX16, HYKK, FGF17, GNAL, ECRG4, CH25H, SIRT5, SERINC5, ESPL1, HIF1A, FEZ1, ASIC1, BEND7, ST3GAL1, UTP20, SAMSN1, FARP1, HSPA2, NDRG3, CSF1R, PTPRO, PDCD5, MYC, KCNT2, PIK3R5, TTC7B, GINS4, CASS4, PLCXD1, RGS2, NPRL2, DSE, GOLIM4, SERTAD1, PNMA8A, NCBP2AS2, MTCP1, SDHAF4, PDZRN3, MAF, GLT8D2, ITGA5, ARX, CENPI, NUP205, GKAP1, ST14, MYL9, PLEK, MYOCD, FCGR2B, LDOC1, CAVIN2, CXCR2, EPOP, ADCY3, LILRA6, MAP6, C1orf54, CCDC126, FAM9B, EVI2B, GPR84, RASGRP4, CCND1, AQP3, NFE2L3, OAS2, IFI44L, ZNF257, DCAF16, TLE4, USP42, ARID3A, MPDZ, CBX8, TRIM52, ARFGEF2, CHST15, FAM110B, MSC, RASGRF2, FZD3, APBB1IP, HSPB8, RMI2, P2RY6, WSB2, RBM14, TIPE2, EPCIP, SPTBN2, NRXN1, CYP3A4, POLR1A, TSHB, SLC5A6, AGAP4, RBM39, TOP2A, NDN, GGPS1, GRAMD4, HAO2, BANF1, UQCC5, PLPPR4, TUBB6, XPNPEP3, KCND1, SPARCL1, FKBP7, CGRRF1, RASSF2, MAP3K7CL, CDH23, CD163L1, DPYSL3, SNX25, ALPL, LAMB1, RNF43, P2RY13, ZNF789, FAM229B, GRK5, C1QTNF7, TMEM143, GLRB, CD93, MYH14, AEBP1, RSAD2, MSRB3, STK32B, ADGRL4, CCR7, GLYCTK, C1R, PLAAT2, SLC25A39, ESAM, KCNQ5, LCP1, NUDCD2, ZNF438, MAP3K12, RILPL2, KCNA5, KYNU, PIK3R2, KATNAL2, SYT14, HSPE1, SLC25A15, GJA1, SLC38A12, CCL4, CYGB, GRP, ALPK2, NR3C1, PTAFR, GK, VNN2, RAB11FIP4, ROGDI, MTMR4, ANKRD33, CSRNP3, KLF9, ODC1, RLN1, ASPDH, MFSD1, GFPT2, IPCEF1, NRG4, ZNF572, CHRNA3, GGT5, NDUFV3, TM6SF1, RFT1, NARS2, CARS2, KCNE4, CYYR1, FBXO39, NBL1, DSG2, ZKSCAN8, CFAP70, GPC6, DSP, CLNS1A, MLLT11, RGS17, HTRA1, SLC11A1, OSM, VAPB, DRC10, CHI3L1, TONSL, NNMT, MEST, RSPO2, PRDX5, WIPF1, ASCL2, KIF2B, TMEM120B, ENTPD6, TOGARAM2, LRP11, CPXM1, WBP1L, MYCT1, DUSP16, MAMLD1, GATD1, STRBP, IFI44, NTF3, KCTD12, ZNF461, QKI, ADAMTS3, KCNMA1, STPG3, GPRIN1, NLRP5, FYN, MAFB, TPGS1, MORN5, HFM1, RCN3, DDX60, C4BPB, IRAG2, GAS7, SLC6A1, CPSF7, PDLIM3, CLDND2, NAA40, NRP1, SLC25A1, CXCR1, FYB1, IP6K3, CCL7, NAP1L5, MX2, RCL1, LILRA1, LAYN, GJA5, BICC1, TOP6BL, CAVIN3, HCLS1, LCK, ITGA1, CD1D, SLC7A11, PAXIP1, INHBA, MMRN2, RBL1, AQP9, PIGU, TSPAN2, ADGRF5, GCGR, KRT32, DEPDC5, TMEM45A, PON2, MELK, NCF2, CCR4, LMO4, GTPBP3, BCL2A1, VCAN, GOLGA5, FRY, TSHZ3, RIGI, IRAK3, AIF1, BHLHE41, NSD2, DACT1, GANAB, TECRL, CTSK, BEST1, GNB4, ADM5, PHETA1, FOXD1, BARX2, DHX38, LRRC45, CFAP263, ETV1, FOXO1, ZNF569, NASP, CPSF1, RELB, CKMT2, ACTC1, NEK5, SS18L1, GSKIP, FAM171A1, LY86, HABP2, ZNF829, SOD2, CA5A, ITPRIP, STRAP, GSK3B, CD200R1, COL5A2, ADAT2, MAVS, MCCC2, S100A8, GPR68, OSER1, ENPEP, CALB2, ITIH3, FGF21, BATF, DUS1L, CETP, CYRIA, ELOVL4, PROSER1, HCN3, ENPP5, TRMT1, DCAF1, KIFC3, C8B, GEM, KANK1, COL16A1, GLIPR2, LRP8, SAT2, CCR1, SPDYA, CCBE1, DYNC2I2, MDFI, FFAR2, CXCL5, FOLH1, PARP4, SNRNP200, ZFP41, COLEC12, SCML2, PM20D2, TNFAIP8, TCTN1, ACSL1, RIPOR2, VAT1L, EREG, MGAM, BGN, DAPK2, HOXB2, IGSF22, SLC22A5, THBD, FAM167B, ABHD14B, SDC2, FIBIN, VEGFC, BNC2, MSI2, CASP4, HHEX, PMP2, PYCR1, TIGD4, MMP14, FCGR3B, EMILIN1, MTURN, HEMK1, IFIT3, SNAI2, CYP7B1, ACTN1, PDE1A, MCM5, KCNH5, CCNO, STON1, SDHD, NOG, PLLP, LILRB3, PTGFR, GRM2, FMC1, DNMT3B, CHSY3, KLHL10, NAMPT, ENG, MSLN, CIB4, MCM3, CAPG, ARHGEF6, NXF3, PDE4D, DCN, CSGALNACT1, MMP20, COX7A1, SPRED3, CSRP1, PANK1, NLRP12, FBLN7, AADAC, VPS51, TTF2, PDE4B, MMP8, GABARAPL1, CUL4A, NKD1, STOM, CEND1, ADAM12, TRIM6, TENT4B, FAM20A, VAV1, CPT1C, KDM1B, PIDD1, LYZ, KANSL1L, CPXCR1, OASL, DUSP15, ZMYND8, OLFML1, CD37, GPX5, CNNM4, PLCB2, NLRP3, KCNJ8, IFIT2, PGAP2, PHF20L1, DDX56, IQCB1, STEAP4, CLDN5, OGT, MYEF2, CILK1, MST1, DCBLD1, GPR173, REM1, SRSF1, CFP, PIEZO1, SLC25A36, IFI27L2, OR8G1, LILRB2, PGK2, CD80, TMEM45B, DNAH7, ETS1, MGST1, HSD17B6, PXYLP1, RENBP, RELT, DDR2, CRLF2, SYNGR1, WDR35, CLEC1A, TNFAIP3, TLR2, KCNK5, SMAD9, SLC4A9, RNF44, CYTH4, CNGA3, ARHGEF5, TSPAN4, PCDH7, C19orf73, PLPP6, FBXO32, ABHD4, SBK1, MYLK, NOXO1, MPEG1, POSTN, CEACAM3, JAM2, DNAL1, OBI1, CDC42EP2, SEMA4A, AXL, SLC7A1, XRCC2, MIA3, COL24A1, CCDC138, S100A12, C10orf90, CELF5, FAT1, FAM9A, MRGPRF, MATN2, LARGE2, SNRNP70, POPDC2, DBNDD1, GPSM3, MAD1L1, HSD17B14, SYNDIG1, CD300LF, SCAI, ACKR1, ELL2, EVPL, PALMD, PCED1B, CD14, GNG2, TRRAP, AK1, KIR3DL3, MAP1B, ZFYVE21, CCDC83, STOX1, RAMP3, NKAIN2, TBC1D16, CIBAR1, TMEM140, CMKLR1, LACTB, ANGPTL1, TM4SF4, ERICH1, PIK3AP1, C6orf58, HDAC11, TAGAP, ZNF521, TAMM41, LILRB1, RNASEL, DNAJB4, CARNMT1, ITM2A, TLR1, DOK5, SMPDL3B, CBX3, FPR1, BMX, SIPA1L1, SH3RF3, LMOD1, CD300C, PRKD1, RFTN2, PAAF1, NFIL3, ZBTB42, CLCN2, IFRD2, LUM, SLC17A1, MET, CKS2, SELL, TNN, LEMD1, RNASE2, DEGS1, CCNC, NEXMIF, KRT78, CCAR2, CTSC, C21orf58, BRCA1, CSF3R, GYS1, TCEAL2, TATDN3, SATB2, TTI1, CSRNP1, NPBWR1, PLA2G5, GJA4, LRRC8A, COL6A1, SULF1, BCHE, TMEM273, TMEM263, C11orf96, DIDO1, FAP, LMCD1, SELENOO, SLC43A1, SACK1A, IGFL1, CCL2, TLCD1, MFGE8, STK24, AHCY, COBL, DGAT2, HOXD8, RPN2, SIGMAR1, RIPPLY3, AMACR, ACHE, NFAM1, SH2D1B, CARD6, PEG3, CALHM4, UST, CXCL8, ACLY, ATCAY, CXCL12, CD180, DYNLT5, KCND3, SHF, ZC3HAV1L, RAB27A, PTPN14, PDZRN4, GUCY1A1, GCNA, GNG11, AFDN, GPSM2, SIRPB2, TIMP2, MTFR1, CRACD, PAFAH1B1, IL1B, ANKLE1, CNRIP1, EMP1, GPR176, EMP3, EFNA5, C3orf49, ARL4C, KLHDC8A, TMPRSS5, CSPG5, CHI3L2, NINJ2, CHD3, WDR43, NCOA5, IGFALS, MKS1, PNLIPRP1, C8orf88, SYTL3, LAMP3, GAS1, MED11, DOCK8, BASP1, SMKR1, PROK2, GAPT, FAM110D, KIFC2, KIAA1328, SLAMF9, TNFSF10, TMEM163, C8orf76, OCEL1, GLTPD2, MCM7, RASGEF1C, OLR1, PPBP, ZNF221, FRMD4B, HS3ST3A1, ITGB4, PDCD6, NAP1L3, SELENOI, KCNE5, SOX7, PATL2, VMO1, VAMP4, LSM14B, PLAUR, PTGDS, MICU3, KRT222, THY1, ZNF587, TNFRSF1B, ACTR10, CBFA2T3, PLAT, DHCR7, DYNLT3, DPPA4, PCOLCE, STX12, SYNM, SGCE, RIT1, TSEN54, CHURC1, PDZD8, NCF4, SPECC1, PDGFC, CHRDL2, SGIP1, ADAM8, LOXL1, FAM43B, CD86, MAP3K21, DDX60L, MCEMP1, RAB7B, SMARCC1, FAM9C, TNFSF15, MFNG, UQCC1, SERPINA1, ZNRF3, ADAMTS1, CTSL, DOK6, ANGPTL2, RTKN, SCRN1, ZFP36L1, SRGAP3, GFRA1, EIF3C, LGMN, ELK3, LYPD6, UBE2QL1, GYPC, SVBP, CLMP, TREML2, MEDAG, CERS6, ZSWIM5, SP8, RMND5A, TAF4, RFLNB, MDFIC, MUC12, C11orf71, LAPTM5, FILIP1, MYB, DSN1, ASF1B, NQO1, B9D1, HSPA12B, EPHA4, FGF7, ECM1, RAB33A, MYOT, CDCA7, ZNF443, ATL1, CR1, FCER1G, ZBTB7B, TMOD1, CTNNBIP1, CORO1A, ZEB1, ADSS2, LHCGR, SCARF2, ZBTB32, ATP6V1D, ZBTB7A, SCN4B, FOXRED2, PSAT1, CYS1, SLC12A6, LITAF, CALD1, PM20D1, ZNF281, TMEM132B, VPS9D1, TREM1, EBPL, SELE, KDM1A, TGFB1I1, GPX7, EPS8L3, PRRX1, SLAMF8, APCDD1, TFPI, SRPK1, CDH5, CST11, ATP5MF, PTPN1, JAKMIP2, ACVR2B, GEMIN5, OIT3, FGD5, FPR3, EVC2, HMOX1, SRRM2, VGLL3, VIM, ANKRD23, PDE4DIP, IL18RAP, CRKL, SGCD, MLLT6, DPYD, PLN, RIF1, RRP9, CLEC5A, GRB14, SLC49A3, NUP62, F2RL1, CSGALNACT2, ASXL1, ETFDH, MAP7D1, RTBDN, MLEC, CFI, SPTBN1, DZIP1, DRAM1, BIN2, ENTPD1, AMT, TOP1, TMEM108, BTBD8, PDPN, CCDC86, SNCA, ZBED4, TUBA1A, NTS, DEFB127, CD320, PRXL2A, MCM2, DGKA, CREB3L4, KLHL5, ANKRD13B, CHST11, TCN1, SAMD9L, ESPN, FCMR, CDH13, ILDR1, RGMA, IGSF8, SLFN11, DCLK1, XPO4, ZBED3, ACKR5, PMP22, RGS22, LRRC69, CD53, LOC728392, PRR16, MMP19, MORC1, PINLYP, CHEK2, LPAR1, PGAM2, NID2, TAT, POLQ, GREM1, SCN11A, PTGER2, ITPR1, SLC7A7, JAZF1, IL7R, RCAN1, ITGB7, DUS4L, DKK3, CIDEA, PDLIM7, NFKBIA, PRADC1, HCFC1R1, SIGLECL1, FASN, ZEB2, CD82, CIROZ, LSP1, MNDA, SHC1, AGTR1, TLR10, MEIS2, DYSF, ADGRE2, H2BC17, CALHM2, OSGIN1, ADGRF1, BTBD17, FERMT2, IGSF21, ALPG, FRMD6, UNC5B, SLC31A2, FILIP1L, COL3A1, HCAR3, EPB41L2, ZNF367, CSTA, GRAMD1B, OSMR, TEX55, FGR, ROR1, MMRN1, MXRA5, IVNS1ABP, BRIP1, ADAM7, HCK, C16orf78, ATP7B, SERPINF1, RTP4, CAMK4, ANTXR1, KCNIP4, STK36, LRRK1, PCDHB5, S1PR3, TBX18, FGF1, PALLD, PUS10, FAM107A, IBSP, RNF157, HVCN1, SACK1H, LRRC37A2, DUSP18, TMEM71, CKAP5, LCP2, ARHGAP24, FGF12, ERF, RETN, SDK1, PLEKHO1, TMEM97, IFIH1, SYNPO2, SHISA3, KCNT1, AMIGO2, CCL20, DBI, MEIS1, KLK10, CNN1, IFNB1, ADAMTS5, RAB31, DENND2B, PCDH12, SELENOM, IGFBP6, FAIM2, KDM4C, NUP155, LPAR2, CYTIP, PKP1, GLIPR1, MAGEH1, TPX2, LXN, CISD3, THSD7A, C1S, SUSD6, RAB11FIP1, RELL2, LGALS14, STEAP3, USP18, TSPAN11, ALOX5AP, SCARB1, HMGA1, GEN1, IPO5, THEMIS2, ACTR3C, EIF2B2, CCDC69, RAB36, C8orf48, LDB2, STRIT1, ADGRV1, PTGS2, TESMIN, PI15, GDPD3, SYNC, TMTC2, PCSK1, TTBK1, NFE2, DHDH, SLC46A2, AQP1, NMT2, AIFM3, KCNAB1, FCAR, DERL2, GOLGA8N, TICRR, PAEP, RLN2, PLAGL2, CALCRL, GJB5, UBE2E2, SCNN1B, PRKDC, FMOD, CNDP1, DTNA, RNF152, RPRD1B, ATP8A2, REDIC1, PRPSAP1, EVI2A, MAGEA11, OR1J4, DPY19L2, CYTL1, GIPC2, FCN1, SETD1B, SVIL, SLC15A1, KLK11, KRT4, CCN2, FTHL17, GMFG, CSE1L, CPA5, MMP3, COL15A1, CHST7, KBTBD11, IL1RAP, PRKAR2B, UBE2C, SAPCD2, RASGRP3, TNFAIP6, HACD2, FZD4, POLR3GL, TCEAL7, C5AR1, ANXA10, TGIF2LY, LST1, CACNA2D3, DNAJB5, ABCG2, CLIC4, DUSP1, EP400, MS4A4A, QTRT2, TRAIP, ANG, FXYD6, INPP5J, RSPO3, SCARF1, HAND2, CLEC11A, VWF, MOCS3, ADAMTSL3, CBS, CALHM5, MSTN, PLXDC2, CPXM2, PPAT, CD48, TFEC, FGFBP3, HLX, CLIC2, NAT10, BPGM, LHFPL6, MYH11, FLI1, PDCD7, WDR74, PARP3, EVC, AKR1C2, FBXL4, ANXA5, NEMP1, P2RY14, RECQL4, ADAMTSL4, POLR1G, HAS2, EID1, KLC3, NT5C3B, KDR, JCAD, SPDYE2, POLE, ERG, TAGLN, KLHL34, CAV1, SLC37A4, AREG, TOMM34, C3, EMCN, PCLO, PRKD3, IL6, CRYAB, PSCA, SLC26A9, OTOP2, ZNF229, FKBP14, CPE, ABTB3, SPHK1, ADGRA2, TUSC3, NGB, CYP2S1, MYO1F, ARHGAP31, CRAMP1, C14orf132, RGS18, S1PR1, TRIM54, TRAPPC6B, PABIR2, DCXR, SP110, NANOS3, PAN3, FAM50B, HSD11B1, PTPRC, ATG2B, F13A1, CHAF1B, FLNA, ANXA1, MCOLN1, SCAP, CTBS, CCN4, COXFA4L2, PECAM1, GINS1, LYVE1, RDM1, LZTFL1, DNAJC2, PRPF19, TGOLN2, PABPC1L, BTG1, MST1R, PAFAH1B3, LIG1, PHOSPHO2, ARSB, CD69, TTYH2, ATP1A3, SGK1, SERPINA4, LOC100288966, GTSE1, TLR6, HOOK1, CFH, SOCS7, GIMAP4, HCFC2, CFL2, GRIA4, MCC, SPPL2B, PLEKHG4, GK3, TRIM44, C3orf80, RNF180, SIGLEC10, PMS1, UBAP2, LRRC4C, SYNE1, GRB7, ADGRE3, TCF7, CNNM3, ST3GAL6, CPQ, FGL2
Column: 41598_2025_18589_MOESM2_ESM.xlsx-IRGs-GEO-DEGs

Paper: PMC12474896 (part 2 of 2)
